Paper: PMC4574929
Source: Rummagene, which extracts columns of genes from supplementary tables. Genes are given as human symbols even where the study used another organism, and not in the table's order.

Column: pone.0137950.s001.xlsx-Sheet1-Unnamed_0
Caption: ERBB3 (KIC = 27.35%) gene promoters, which have average Kappa IC values > 26% (**S1 File**)  Numeric data with reference to the analysis of promoters.(XLSX)  Click here for additional data file
Genes (15): C1QTNF6, CD55, CTLA4, CTSH, ERBB3, GSDMB, HLA-DPB1, HLA-DQA1, HLA-DQB1, HLA-DRB1, IL7R, INS, PTPN22, STAT4, TLR7

Column: pone.0137950.s001.xlsx-Sheet1-Unnamed_1; pone.0137950.s001.xlsx-Sheet3-Unnamed_0; pone.0137950.s001.xlsx-Sheet3-Unnamed_4
Caption: ERBB3 (KIC = 27.35%) gene promoters, which have average Kappa IC values > 26% (**S1 File**)  Numeric data with reference to the analysis of promoters.(XLSX)  Click here for additional data file
Genes (30): C1QTNF6, CAMK1D, CD55, CDKN2AIP, CTLA4, CTSH, DUSP9, ERBB3, GSDMB, HHEX, HLA-DPB1, HLA-DQA1, HLA-DQB1, HLA-DRB1, HMGA2, IL7R, INS, IRS1, MADD, NOTCH2, PPARG, PROX1, PTPN22, STAT4, TCF7L2, TLR7, TP53INP1, VPS13C, WFS1, ZFAND6
